Paper: PMC7789004
Gene lists read by software from the paper's tables and supplementary files (Rummagene). Names were converted to human gene symbols, whatever the organism studied; row order is not kept.

Column: 13046_2020_Article_1798.nxml--Splicing_factor
Caption: and blocks the targeting of TPM1 pre-mRNA, leading to the inhibiting of TPM1 exon **2**  NcRNAs as SF decoys to inhibit SF-mediated AS in cancerSRSF1SRSF6HnRNPA1RBM4RBM5PTBP1QKI, NOVA1SFPQSF1, Celf3U2AF65SART3
Genes (8): PTBP1 RBM4 RBM5 SART3 SFPQ SRSF1 SRSF6 U2AF2
